Paper: PMC11735110 (part 3 of 4)
Source: Rummagene, which extracts columns of genes from supplementary tables. Genes are given as human symbols even where the study used another organism, and not in the table's order.

Column: jci-135-183219-s077.xlsx-A_Psoriasis_shared_DEGs-Unnamed_17
Genes (1836): TBXAS1, METAP1, C1R, EZH1, CYP4F22, RAB27B, CDC25B, UCP2, ISM1, FCGR3A, LUZP2, DAD1, A2ML1, FABP5, SERP1, TFEC, IDE, PTGIS, MRPL47, GCNT4, SCIN, ETS1, FYB1, MYOM1, LTB, PPP1R2, DAAM2, TAOK1, FOXRED2, OLFM1, MT4, EPHA2, SLC45A4, IDH3A, SLC5A2, KCNK10, ENKUR, ADGRB1, GSTA3, UGT3A2, PPIL1, IFITM1, BNIP3, NLRC3, CALM2, TGFBI, FXYD5, PIK3C2G, KRT77, TMSB10, AFAP1L2, EIF4E, MMP28, RAB3B, HSF4, MACO1, TNS4, SOD3, KIF1A, SH3TC2, NYNRIN, PRDM1, XKRX, MRPL13, FBXO17, CMTM6, LYPD1, MANSC1, GHITM, IFIT3, PSCA, HMOX2, INSYN1, PLOD2, MYO7A, BEST2, GGA2, RNASE1, PGD, RETREG1, HEXB, TG, PGLYRP4, REN, DZIP1L, CD69, MLPH, PSMD1, LDHB, ZNF395, TGFA, SLC1A2, SLC13A3, TGFBR1, TNXB, SUCO, PRELP, CCDC127, SLC6A14, TNK2, C3AR1, RALB, APOL4, CSTB, DMD, ME1, DRC3, IDO1, RDH12, TMEM116, SAMD9, FUT3, CALML3, LSS, SCNN1D, IRAK2, ZSCAN18, TAF13, GGCT, EDIL3, ANGPT2, RND3, MSMO1, UST, SLC18B1, GATA3, RAP2B, GMFB, ACSL5, AQP7, MAP3K5, ANO8, AUNIP, LCE3B, LMNB1, FUT2, GPAT3, CXCR4, TRABD2B, TRAF3IP3, TTC9, CD163L1, PNRC2, B3GNT5, BAK1, NRIP1, STEAP4, MRC1, CDC20, CXCL13, ADAM19, RAB40C, SNX6, STEAP1, COTL1, SRM, PTP4A2, SQOR, NFE2L3, MXD1, CH25H, CTSC, SLC30A2, SEC61B, ELOVL5, DNM1L, ICAM1, PELI2, CEP55, LILRB4, HS3ST3B1, SLCO3A1, IL2RA, PIDD1, CLDN8, XDH, ANXA3, FCER1G, NUPR1, MRPL32, TRPV6, CIITA, HAS3, PLPP2, SLC4A7, CA3, TOP1, ALOX5AP, LTBP4, PTPRE, S100A9, RASSF4, ADCY6, CLEC4E, SCD, LRP8, SGSM1, ATOH8, HIVEP3, FZD8, SHROOM2, LDHA, IFIT1, ELF3, CLSPN, COX6C, PRKCH, TNNI2, GAB3, HSPA13, TRPV4, TST, IRF8, S100A2, CBX7, C12orf75, NGEF, IRX6, MMP9, HAT1, TXNRD1, GNA15, CLCN3, DKK3, AURKA, SYK, ARF4, GSDMA, EEF2K, CACNB4, TIMP3, CCT8, RNF11, CXCL12, PPP4R1, TRIM15, SPRR3, TPD52L1, C1QBP, PPIF, PAMR1, AMMECR1, DBP, PLEKHA2, SPACA6, MEFV, PCP4L1, ECT2, NT5C3A, CACNA2D2, IL17RE, MST1, TACC2, DPYD, SNX3, NISCH, CYB5R3, PRUNE2, ATP1B3, FASLG, PDZD2, SH2B3, RGL3, TPK1, NABP1, DDR1, LEPR, OTUD7A, HPRT1, PUDP, CHI3L2, ST6GALNAC1, SPINK1, SDR16C5, WNT3A, SYNE1, PGM2, CNTN2, APOE, SAXO4, CCNC, LAMP3, UBA6, EFR3B, COPS2, S100A11, PDSS1, KCNC4, S100A12, SNRPF, ICOS, PLLP, TLR1, PNPLA7, ARHGAP33, TMC1, ACSS1, ARHGAP11A, POU6F1, PSG4, LYPD6B, ARL9, RUNX1, PTPN21, FRMD1, CD28, GIMAP6, MXD4, CCDC71L, MOB4, HLA-DPA1, CDHR4, CYP4B1, WASL, S100A7A, TUBB6, CNDP2, ITGA11, ERBB4, IL37, FMNL2, COL4A1, LONRF1, TBC1D8, RAB38, CGAS, FOXE1, P2RY13, ABCC3, FERMT1, HLA-DRB1, CIMAP1C, APOL6, P2RY6, PYHIN1, LRRC20, COL4A5, TPBG, ARL11, NRP2, CD37, ARVCF, PNP, PITX1, CNNM4, LGMN, HLA-DPB1, UBE2F, SEC61G, CCR7, SBDS, MNDA, CD3D, CNTNAP3, VRK2, P4HTM, CCNB1, TNC, FH, SLC28A3, ACCS, LGALS2, COL21A1, PRSS22, IRAK3, AHCY, TWF1, FAM169A, TIPRL, TNIP3, ZNF831, PAPLN, DPP6, ABCA8, SRP9, SCO2, CSPG4, FBLN1, PLSCR1, WIPF1, CDKN1A, G0S2, NDC1, LYPLA1, IFI44L, CAB39L, NR1D1, CAPS, PSMB1, SLC2A3, SOCS3, HK3, NETO2, SYPL1, MX2, ELF5, SERPINB9, TYMP, HS3ST1, GALNT16, CASP7, CARD18, DSG3, TEX101, CHST1, NCOR2, GJA3, INA, FGFBP1, CABLES1, LCP1, PLEK, MRNIP, DENR, SPOPL, FZD5, SLC47A1, PCSK6, ARL6IP1, TUBA1C, SNX10, CNIH1, NPTX1, XBP1, LRP4, TC2N, FBXW11, DUSP16, TMPO, RAP2A, CCDC69, TNFSF8, CCNF, ARG1, BBS2, SLC31A1, GTF3C6, PGK1, TUBGCP6, HSPA12A, KIF2A, TCEAL3, CGNL1, LAMC2, SDC4, ZNF217, ADAMTS14, G6PD, YBX2, RCSD1, AP2S1, SEMA4G, PSMD12, AGAP2, NEIL1, NLRP1, CHST12, BZW1, GNLY, CYBB, SPIRE1, SEL1L3, PHLDB1, IL12B, JAML, KIAA1549L, SH2D4A, ACTR3, COPS3, ATXN10, TNFAIP2, IFITM3, CEP68, ARHGDIB, SLA, PDZK1IP1, SFXN1, HSPA4, GBP5, CHCHD2, RAN, SMOX, CDON, TXNDC9, AGPAT5, CACNA1H, MFAP3, PAIP2B, TPPP, KLK8, TICRR, TXNDC17, CDKN3, ACOT7, CLEC3B, TP53I11, NEUROD2, LPIN2, MATN2, ABCA12, ATP12A, RUBCNL, LHFPL2, IRS2, RB1, KRT75, CLSTN2, ITPKB, SMO, IL33, CAPZA2, APOL1, CD8A, STIL, MLKL, BID, NTN1, TUBA1A, MAOB, ATP13A4, FMNL1, SQLE, APBB1IP, PDZRN4, CXCR6, AOAH, SDHB, CDC25A, SAT1, SPNS2, HAPLN3, SHC1, DYRK3, UAP1, LCE3E, VMP1, BCAT1, KCNJ2, SNCA, YWHAQ, YES1, KLHL6, ILF2, CDH26, GINS3, OSM, PTMS, MTPN, PALD1, SLC1A5, HSD11B1, MMP1, PSMA5, SUN1, HLA-DOA, TMEM74B, SELENOF, GZMB, MAML2, SAMD4A, ZC3H12A, UQCRQ, MPEG1, ARLN, KBTBD8, DOK3, LCP2, NFIX, CD6, PPARD, CNFN, COL17A1, TCF7L2, USP18, TCEAL4, HCLS1, SUSD4, WDFY4, SAA1, SH2D1A, MMP25, HBEGF, GSTM3, CRABP2, TNFRSF1B, BTC, ACADSB, PNPLA8, CHAC2, SLC16A9, F3, SERPINB4, ADA2, UBLCP1, GPR183, SLC2A4RG, IL34, FAM153A, CENPE, CYP1A1, CILP, C12orf56, HAL, PLXNA2, EGFL6, CXCL16, DLGAP5, ANKRD18A, CKMT1B, CALM1, PPOX, PSMC6, C1QB, MFSD2A, CACNB1, D2HGDH, ITGA1, MAPK6, LCE3D, CHAC1, MDGA1, HDAC5, SUSD2, CLDN7, WDR53, HIGD1A, C1QC, GBP3, RASGRP1, MEF2D, SORBS3, GLMN, ARHGEF26, COCH, LRP2BP, CD53, TRMT6, SPATA6L, SLAMF1, DNAJB2, ELL2, PTX3, FXYD6, CD3G, APOD, BLOC1S2, ZWILCH, CD209, PRLR, ESPN, WEE1, CD163, ALDH5A1, CCL5, SYT8, CYTIP, CRCT1, CAMSAP3, TREX2, ADCY2, CALB2, ENTPD7, HSPA1A, TMC5, EPHB2, RAI1, MTCL2, TUBB4A, STS, COX7B, RALGDS, TMEM8B, JAK3, DIO2, OSBPL5, ALOX12B, KRT6C, BUB1, TIMM8B, PRRG4, STK17A, MPHOSPH6, CD48, HPGD, NUDT4, KRT6A, PTPRC, GLTP, TYROBP, IKZF3, CTSS, AACS, SPOCK2, FSCN1, MCF2L, CD84, PHACTR3, DNAJB11, AMY2B, CPA3, KIFC2, SEC23B, TMEM40, ERCC6L, DNAH9, GPC2, HMOX1, KLF15, ERO1A, DCAF4, UPP1, DOK2, P2RX7, LAP3, PAX9, CD274, C19orf18, ZNF862, UGCG, PLAUR, SACK1A, GJB2, KRT73, GMFG, MECOM, EDN2, DEPDC1B, PRRC2B, AGFG2, KLF8, GPR4, FAM111B, TIMM17A, LILRB3, TDO2, SLAMF7, NDC80, ERH, MANF, DEFB4A, GART, CENPP, S100P, RAP1GDS1, CD86, TTK, COL6A6, SGK1, VAV1, DNAH11, ADH1B, PHYHD1, LFNG, CYTH4, GGH, C14orf132, CDK5R1, ZNF585A, FPR1, LTBP1, SPRY4, SLC22A17, SRGN, MELK, CDHR1, RND1, PSORS1C2, PLAU, TDP2, SLC25A5, MYO1B, LRRN3, DDB2, BST2, BTBD3, UBE2E1, FCGR3B, GPRC5C, ARHGAP25, ST8SIA4, ELOVL1, CCNA2, ID1, CTSF, TLL1, NRTN, TMEM132B, SLIRP, IDI1, RBBP6, IL10RA, ABLIM2, EFEMP1, CA13, VEGFA, CHMP2B, RAP2C, S100A7, ADAM33, DLD, SULT2B1, EIF5, PODXL, CEACAM1, HMGCR, RTN4RL1, MTCL1, RORC, ARHGEF10, ADAMTSL3, SOD2, IL32, GPR171, TOP2A, SDHD, ACAP3, IGSF6, TMEM167A, PHYHIP, DSC2, TSLIG3A, BTNL9, STRC, MAP4K4, GSTO1, ABCC1, PTPN7, WFDC2, CLDN23, UBE2G1, PDLIM4, LAIR1, GPX3, ELFN2, ACACB, FPR2, IL36A, NDNF, ZNF770, CACNB2, CAPZA1, CMTR2, FGL2, PIK3R5, VSNL1, UQCR10, GOT2, BOC, RXRA, EFHD2, GNPNAT1, SEMA7A, SNTB1, LCK, LILRA5, STT3B, ARHGAP15, PLVAP, CDC50A, MRPL3, HAVCR2, ACP5, SLPI, EIF2AK2, CASK, MCUB, COX5A, TLR2, ADRB2, HERC6, AK7, UQCRFS1, VDAC3, LMNTD2, DLG2, BCL2L1, EEF1E1, SNCG, ZNF273, MLXIP, SLAMF8, CXCL17, RGS1, NOCT, IL18RAP, PON2, SGPP2, PLA2G7, MSRB1, GPC1, ADAM23, SNRPG, SUB1, KDR, GBP1, SLC6A2, MYO1F, H6PD, CDC50B, HM13, CXCL3, FURIN, ARPC3, RAB11A, TINCR, CMPK2, FAM117A, FAM3D, OAS2, CCL13, BMAL2, XPOT, TCN1, ATP5PF, RPL22L1, NMI, SCARA5, MAT1A, BACH2, SEC11C, MARCKS, IFIH1, FAM162A, KCNMB4, HELLS, GSTM2, IGFBP5, KRT16, ELOVL4, C5orf46, KLK13, EHD4, NCAM1, USH1G, CHRNA9, MYH11, IL13RA1, DACT2, VCP, TMEM45A, OASL, TNFSF14, PBK, NSDHL, ACTR2, EVI2A, ZC3H6, ATP6V0E1, SMPD3, CD226, MSR1, ADAMDEC1, TNFRSF10B, MID1, SRPRB, SLC25A29, RAB31, CNOT6, ATP6V1G1, EID3, LGR6, ADGRL3, NOP53, HLA-DMB, PUS7L, MMP12, TMEM126A, DHRS9, ZNF606, JADE1, SERPINB7, TSNARE1, GCLM, COL16A1, KLF9, ATP5F1B, HSP90B1, TMEM176B, MS4A7, EIF4A3, ODC1, RSPO1, TXNL1, NPM1, ALDH1A3, RNF139, OSTC, ZNF135, TEF, KPNA3, SOST, RAB1A, PLA2G2F, PARP14, PRELID1, MYO1G, FTH1, POMP, PLEKHG5, NOL3, MTURN, EHF, KCTD17, NT5C2, LYZ, SLC15A1, JAKMIP3, PALM, FGD3, TUBB2A, SOX9, MSMB, PIK3CG, MAP3K9, BCORL1, ITSN2, KLK6, OAS1, KIF20A, CD74, IFI16, ITGB2, POLB, IL21R, NCOA7, STK17B, ATP6V0A4, GLB1L3, KYNU, ABCG4, COQ8A, SPTSSB, TAGAP, CSF2RB, CCN5, HMGCS1, KRT24, NLRP2, ACTN1, TNFSF10, IRX5, CLIC2, MREG, CD93, ARHGEF40, TGM3, CHP2, TGM1, METTL9, SH3BGRL3, TRMT9B, GDPD3, CAMP, CDH3, PANX1, PNPT1, DUSP14, ATP1A2, PPA1, TNFRSF9, XAF1, CYP26B1, MX1, PITPNC1, TESK1, TRIM35, TRIM10, CXCL1, GK, OTUB2, PRICKLE2, CLEC7A, ETHE1, YME1L1, ZNF704, PLGRKT, ZBP1, CD247, VNN1, LYPD5, NCKAP1L, SLC23A2, MYO3A, RNASE6, GPR87, CFB, ECHDC1, GALNT15, AKR1B10, FCGR2A, FOSL1, IL15, ZBTB4, PI3, TPI1, POLR3G, PYCR1, NOS2, ACAT2, ZNF518B, IL36RN, CRYAB, SULF2, WFDC12, PSMA3, TSHZ2, TRAPPC6A, KRT25, CD83, PKD1, RHOH, PTGER3, HLA-DRA, THRA, MCM6, MYADM, JCHAIN, KNL1, BTBD16, TLE2, KLK10, TNFRSF21, SPEG, CUL9, MYEOV, EPHB6, CENPN, SMIM10L2A, IL4R, CD2, VAMP7, NRG1, MAST1, KLHDC7B, PGBD5, IRF7, NCAPG, AIM2, ACER3, YOD1, CNTFR, LMAN1, CSF2RA, MAGI1, CYCS, SFTPC, KIF20B, DDHD1, PPIB, ATP13A3, HPSE, TDG, LMO2, SPRR1A, CASP4, CSF2, SPRR2D, SAMD9L, CCR5, PIGA, SYNPO2, LAT2, KRT37, ZNF358, ATP6V1A, GALNT6, APOL2, SOX5, ACP7, PTAFR, ELK3, PPP6C, TMPRSS11D, SLC41A2, SLC26A4, DES, IL6ST, ASPM, CD4, ARRDC3, NRBP2, CRY2, LGI3, UBE2L6, CD47, ESYT3, HSPA2, CCR1, TMEM86A, COL7A1, NES, HCK, MYOM2, ZMPSTE24, IKZF1, NAA15, SDR9C7, LCE3C, RDH16, SLC39A6, SUCLG1, CAPN3, ERC2, AP1S3, IL17F, TRPM6, IL17A, MAMDC2, AZI2, CCL18, SLC5A1, LEPROTL1, CCNE1, IL1R2, KIF23, TREM1, UBE2N, TFG, ZNF577, IQGAP2, JPH2, PSMD6, PGLYRP2, CRIP1, SRGAP2C, DDIAS, WFIKKN1, MALL, IL21, STAT1, ZDHHC11, AIF1, LAMC3, CLDN1, TIGIT, ATP11B, KCNJ15, EVI2B, CCT5, LCE3A, GLUL, ITGAX, EPN2, SLC2A4, PPARGC1A, HIF1A, C1QTNF3, HSPH1, EPHX2, CYP2W1, LUM, LTF, DOCK2, LRRC59, PRF1, SLC43A1, FXYD3, PTGES3, FAM234B, TMPRSS11F, PRODH, TOX3, GPR65, CEMIP, CLDN17, GDA, HSPB7, GZMA, S100A8, SEMA3D, DNASE1L3, EDA, KIF11, SGO2, EPN3, BRCA2, LAMP5, ZNF717, IQCN, HLA-DRB5, SLC4A8, CCT2, EPGN, CPEB4, TNIP1, SOX7, KRT15, LRG1, TXNIP, GDPD2, ZFAND6, FGFRL1, CARD6, CTSL, CCT6A, ZBTB16, GREB1L, PLBD1, WLS, RAI14, CKAP4, GALNT1, GLIPR1, CD96, PELI1, MINPP1, ANGPTL4, GM2A, LAMB4, CXCL9, CALR, WNT2B, PARP12, CYBRD1, SACS, PLEKHN1, SRGAP2, SIDT1, WASHC4, PLAA, BRINP1, COBL, WNT5A, HOMER1, CCRL2, GBA1, SSBP1, NPY1R, PCSK2, FAM13C, CREG1, RGS18, CASP10, CHST11, MCTP1, CHL1, MTMR11, ZNF284, PBXIP1, ADAP2, DCBLD1, MAD2L1, JDP2, PHLDA1, RNF149, PSMD14, SPCS3, KRT6B, ATP5MG, SLC25A33, RLIG1, GOT1, WIF1, ZNF652, OCA2, STARD4, KRT17, KYAT3, CSTA, ITM2A, KLK1, ZNF440, FHOD3, TDRD12, CNTNAP3B, ID4, EPSTI1, IER3IP1, PSMA4, SMAGP, SKA3, KLHL5, MALT1, PCNA, PSMA1, PTCH1, HLA-DQA2, RGMB, MPZL2, ADAMTS4, MBOAT2, IGFL2, HSD17B12, IFIT5, SHF, PRDX1, MYCBPAP, RNASE7, GREM2, UQCRH, RHCG, SPP1, CARHSP1, FGFR3, METRN, PER1, IFNGR1, ALDH3A2, CLTC, BMP2K, SMC4, PNO1, PSMB6, PLIN5, DNAJB9, HYAL4, SAMSN1, ATP5F1C, CD177, AASS, SLC16A6, CCND1, MAPT, SPTSSA, GLI3, GFOD2, DOCK11, SELENBP1, HSPA5, TRAM1, SLC27A1, ITPR3, CCL4, ITGAL, NAMPT, ARHGEF28, ABCE1, WNK2, RIPOR3, GNAI3, TMPRSS4, ELOVL7, TCP1, ADGRL2, COX7A2, TOMM70, AHDC1, PDIA6, CD24, AHNAK2, NWD2, HSD17B2, SORBS1, TSPOAP1, PRSS27, PPP1CC, USP6NL, UCHL3, CD14, ATP5MC3, CD38, ATP6V1B2, PLAT, RAPGEFL1, SELENOT, MS4A6A, COXFA4L3, PLA2G4D, CCL3, TTC39A, DENND1B, PTPN22, NCF2, GIGYF1, SPON2, MMADHC, GPT, SEC24D, EIF2S1, FPR3, LYN, NDUFC1, SOCS1, CLIC4, GJB6, RSAD2, TMED2, IVL, COXFA4, CMYA5, BCL2A1, SPRR2B, WFS1, MYCN, ZFAND5, DKK4, SYT17, TGFBR3, DBF4, TNFRSF25, ALOX15B, CRYL1, SFRP1, PGAM1, STRAP, LGALS9C, DCUN1D3, OAS3, MUCL1, ITGA4, ENDOU, KNDC1, GLI2, EXOC5, SELE, ANKFN1, KANK4, ARL5B, HSPA14, CFAP70, SARM1, FOXN2, RGS20, P4HB, SPIN4, MFSD1, LENG8, SKA2, GYG1, NIPA2, ADGRF1, CHIC2, GJC2, NUP210, CD5, PNMA8A, SOX6, KRT31, TOM1L2, MYCL, NBL1, CCDC88A, CXCL2, BRD3, SP140L, ITK, IL23A, C1QA, RBM47, ATP6AP2, CALCRL, PPP1CB, SASH3, EPPK1, CLPX, KPNA2, NLRX1, TMEM123, NRXN3, FHL1, IL4I1, NSF, C1QTNF7, DDX60L, NUS1, ABHD17C, PSMA7, SLC16A5, IL26, CASP5, HMGB3, TM9SF3, LRRC55, DUSP6, ZNF445, ANXA1, NPM3, CRIP2, TMEM165, RAB27A, LAPTM5, SERPINA12, DYRK1B, CXCL8, ARSF, UTP11, ZDHHC13, IFI6, ANKRD36C, SLC9A7, CMPK1, CSF3R, TRPV3, IL36G, SNRPE, APBA1, TNNT3, PLCH2, RASSF2, GCH1, SERPINB3, CNTNAP2, EFNB2, MCOLN2, PTTG1, SPRR1B, AKIRIN2, ZNF471, CBX3, GABRA4, ISG15, ENO1, NUDT15, IL1RN, CR1, VCAM1, IL7R, GPR68, F2R, SLFN5, PTGS1, SIPA1L2, ACSF2, RELL1, SLC25A27, BCAR3, UNC93A, MPZL1, KLRB1, MPZL3, GJA1, SERTAD1, COMMD8, CXCL11, DTX3L, ANKRD33B, C1S, SKIL, CAP1, TMEM171, BNIP3L, CAMK4, HIF3A, FAM43A, SERPINB13, TRIM22, SIPA1L3, DDX21, CST7, ANKH, WDR72, FAM131A, ZNF528, FAM13A, IL20, ACSBG1, CDH12, CDK1, NKG7, CYP24A1, ANKRD22, USP2, USP38, TCAF2, A2M, RFX2, CD36, FERRY3, TMPRSS11E, PLCXD1, PDCD1, LAMA5, EREG, ATP5PB, C6orf62, RAB5A, TMED7, STAT3, RRM2, USP14, DDX60, FMO5, PRSS3, NEURL1B, CKB, SLC16A1, ANO1, EIF3J, BIRC5, QSOX1, LCN2, IFI44, SLC16A3, EPHX3, SFXN3, PRKCQ, INHBB, MRPL15, CTSB, CTSZ, HK2, ADRA2B, ADAM12, RAB10, MOSPD1, SAMHD1, TMEM45B, TSC22D3, BATF2, IL19, RHOB, SERPINA1, HTR7, FBXO45, NDUFAB1, ATG16L2, PDK4, NRAP, DDX52, PSME2, NAV3, PICALM, IFI27, APOL3, S100A16, SPTLC2, NLRC4, ATP6V1D, PPP1R1B, EIF4EBP1, ADAM9, HLA-DQA1, KRT71, LGALS3BP, SHC2, GPR34, JADE2, BLNK, FA2H, B2M, TMED5, TMEM132C, NTF4, SNX33, TRIM14, RAC2, OSMR, PSMC4, SAMD8, CCL20, MYO15B, SYNGR1, TNNT1, HSPA8, SOHLH1, BZW2, SLC1A6, FSTL4, SLC7A11, WNT7B, CLCA2, FAM110C, CORO1A, CYP7B1, FAM20A, HS1BP3, PLA2G3, FZD2, SLC60A1, MST1R, CEP126, SLC43A2, CSGALNACT1, GJB4, CLDN12, GOLT1B, VBP1, HLF, TCEA3, DEPDC1, CRISPLD2, HPCAL1, SCYL2, HS3ST3A1, OR2A7, TOGARAM2, CXCR2, LIPA, WNT2, PRELID3B, SLC22A5, CATSPERB, LILRB2, CTPS1, DST, ALAS1, RYR3, VASH1, SSR3, SLC26A9, MEGF6, TMEM43, IGF1R, STRIP2, NAA50, CXCL10, HSPE1, MYH14, SLC30A1, ZDHHC21, CAMK2B, ELN, LSP1, MUC4, IKBIP, BRK1, GUCY1A2, WFDC3, ORAI1, LIPG, PARP9, MTHFD2, OBSL1, ARG2, GBP4, CD80, NRBF2, HEATR5A, CERS3, CHADL, PAPSS2, MLXIPL, NR4A3, CKS2, CYP3A5, SERPINB1, CPA4, CWH43, AREG, CD300E, EMX2, SCD5, ASCC3, CMAS, ATP1B1, AMPD3

Column: jci-135-183219-s077.xlsx-A_Psoriasis_shared_DEGs-Unnamed_21
Genes (528): NUPR1, ZBTB16, PDCD1LG2, STAT3, RASSF4, C1QB, PLA2G4D, HSD17B2, NBL1, MSR1, STAT1, GGH, SKAP1, XDH, ABCA12, MMP12, IL13RA1, SCUBE1, TNK2, IFI44, RSAD2, DOCK2, CD274, LAP3, GMFG, FAM162A, PSME2, TMEM132C, MDGA1, MYO3B, FTH1, SLAMF6, KRT6B, H6PD, PLA2G4E, TC2N, KLK13, ALOX12B, GK, GZMB, ARL11, LAT2, SDR9C7, RNASE6, NPTX1, SRGN, RAI14, IL33, CYTH4, RGS1, GBP4, IRF7, FOS, RNF149, CYP26B1, ELOVL4, VAV1, CTLA4, SERPINB3, SLC6A14, HLA-DMB, TTC39A, NAMPT, HSD11B1, CCL3, ADRB2, MS4A7, SRMS, SLC11A1, MS4A6A, LTB, ABLIM2, DDIAS, ELOVL7, CXCL16, CD247, TCAF2, PIK3CG, CD6, PTCH1, MTCL1, ATP6V0A4, PLXNA3, TDO2, CD3D, CXCL13, TM4SF1, HLA-DRA, ABCC3, IL7R, SLPI, SLFN12L, KRT77, IKZF3, FABP5, GALNT15, GJB2, MPEG1, SLC39A8, LPXN, ASAP3, TRPM6, ARHGAP25, TTC9, XAF1, CSGALNACT1, RBM47, CTSS, DPYD, CYP1A1, CRISP3, UBE2L6, WFDC12, WDFY4, OSMR, FASLG, BATF2, LRRC20, IFNGR1, HCLS1, SLC16A3, DNASE1L3, KRT75, SLC26A9, IL36RN, TRIM14, CPXM1, IFITM1, COL6A5, GREM2, GPR171, IL19, HDAC5, TGFBR3, GSTO1, CD84, CRABP2, LGMN, CD69, CORO1A, GAB3, FAM117A, BACH2, MLKL, SLC16A9, PTPN22, P2RY6, PRSS27, ILDR1, MEGF6, OAS1, GBP5, SEMA7A, TMEM171, PGK1, MYCL, DTX3L, NMI, DNAH11, TSC22D3, LIPN, CAMSAP3, SLC40A1, ENTPD1, GZMA, ARLN, B3GNT5, CD163, DOK3, APOD, MAPRE3, IRX5, PRSS22, NCCRP1, PDE3B, CLEC7A, ALOX5AP, GPR174, FYB1, CD24, USP18, CXCR2, TMPRSS4, SLC30A1, NCF2, TFEC, CXCL9, FGFBP1, SYNGR1, SLAMF8, TMEM45A, SLC16A1, LCE3B, LAMC3, HIGD1A, IL10RA, SLC22A5, SAA1, IFITM3, SPRR2D, CELSR1, CXCL10, DUSP1, KCNA3, ARHGDIB, SPRR1B, PARP9, MINPP1, HEPHL1, RAC2, ZC3H12A, MAGI1, ADAMTS4, MRC1, SLAMF1, CD53, TNFAIP2, HLA-DQA1, ATP13A4, TNFRSF1B, ACCS, CARD6, CYTIP, CBX2, FXYD5, TMPRSS11A, OASL, CRISPLD2, KIAA1549L, TLR8, TRAF3IP3, GJA1, CES4A, LCK, LUM, MST1R, APBB1IP, SASH3, CHP2, CASP4, PTPRC, HPGD, TPD52L1, LYZ, TMC5, BST2, STEAP1, UCP2, MYO1G, HPSE, HRNR, CPA3, TLR1, FCER1G, SPP1, EREG, ST6GALNAC2, IKZF1, TGFBI, SPRR2A, PITX1, HCK, ICAM1, CLDN8, FCGR3A, IFIT1, FMNL1, CD3G, SNX20, LCP2, BNIP3, SLC16A5, LMNB1, LCP1, LYPD1, PIK3AP1, CCL22, IL2RA, KBTBD11, ST8SIA4, GPR68, NLRC4, SNTB1, OTUD7A, CCL20, CGNL1, IGSF9B, UNC5B, CLEC4E, ALOX15B, SERPINB4, PLEKHA2, TUBB6, AIM2, TRPV3, COCH, RNF222, IRF8, FGFRL1, DUSP14, TIGIT, ESYT3, P2RX7, KLK6, NOS2, RAB31, KLHL6, AOAH, IQGAP2, COL7A1, ACACB, PLA2G7, KRT6A, SMPD3, GATA3, OSM, TNFRSF9, GLIPR1, TRABD2B, SLAMF7, CDHR1, MX2, EHF, CALML3, CTPS1, CACNA2D2, OAS3, STRIP2, HAL, PDSS1, VMP1, FOXE1, S100A11, DGAT2L6, EPHB2, FCGR1A, CSF2RB, CHAC1, D2HGDH, S100A9, IL12B, CPA4, S100A8, MMP25, SGPP2, PDCD1, CYBRD1, FCGR2A, CYP4B1, RDH16, FAM13A, HTR7, HIF3A, DEFB1, FZD5, OCA2, LGALS3BP, IL36G, SEMA3D, SLC28A3, CD4, KLF9, MAP3K5, ICOS, EIF2AK2, AKR1B15, TAGAP, C1QC, TREX2, PARP12, RGS20, SAMD9L, CD48, CD14, DDX60, ANO1, EDN3, MALL, IFIT3, EVI2A, ARHGAP15, CASP7, ITK, ADAP2, CD2, PLXNA2, LCN2, EPSTI1, WIPF1, MYO1F, SPTSSA, SNX10, UPP1, LYN, CXCL1, GBP6, TYROBP, HAVCR2, GPC3, VNN1, FGL2, ELF5, RHOH, JCHAIN, GBP1, CSTA, APOL3, SLA, B2M, CCL5, EDN2, CD86, C3AR1, CCR7, ITGAL, PSORS1C2, LAMA5, KRT16, ITGAX, PSAPL1, MCC, GDA, IFI44L, SELPLG, SLC5A1, NCKAP1L, TGM3, BMAL2, GPRIN3, IFIH1, LAPTM5, MYO3A, EPGN, SLC2A3, SIPA1L2, MCOLN2, CMPK2, HSPA2, SELL, ENO1, VCAM1, CLEC5A, TMEM43, MT4, AIF1, KANK4, FBLN1, LCE3D, APOL2, AASS, MCTP1, TUBA1A, RASSF2, CLCA2, SAMSN1, CCR1, LMO2, SLFN5, MYH14, ZNF652, WNK2, ITGB2, CXCL2, FHOD3, CRYL1, PLEKHH1, ARHGAP33, GPR141, ISG15, SPOCK2, NLRC3, ARG2, LAMC2, SOX7, SAMHD1, GPR65, HBEGF, CYP7B1, WNT5A, LAIR1, HERC6, IL31RA, CYBB, CA13, RASGRP1, HELZ2, TNFSF10, TMPRSS11D, ZBP1, PNPLA7, P2RY10, MX1, CSF3R, NT5C3A, ADAM33, CD28, IL21R, CD80, ITGA4, PIK3R5, AWAT2, SLCO2B1, MANSC1, C1QA, IFI16, ANGPTL4, C3, OAS2, KLK8, PLEK, CCR5, JAML, SEC24D, SERPINB1, ELK3, CD5, RDH12, TLR2, KRT24, PARP14, VSNL1, TREM1, COXFA4L3, IL18RAP, IL36A, CCDC69, LTBP4, UGCG

Column: jci-135-183219-s077.xlsx-A_Psoriasis_shared_DEGs-Unnamed_25
Genes (643): FCHSD1, HELLS, THY1, SFRP1, IFIT1, WFDC3, G6PD, PRELP, STUM, BCL2A1, TGFA, COL6A6, MLXIPL, ERO1A, AIF1, RND1, AOAH, TCEA3, KNL1, CA13, IL36RN, DYRK1B, TUBB2A, THBS3, LCE3D, KLK8, IL31RA, GZMB, SLC6A2, FOXRED2, ZDHHC21, NTN1, MYOM1, TSHZ2, PDSS1, S100A9, MAD2L1, SKA3, ASAP3, NPM3, SPRR1B, ELN, KRT77, ANKFN1, IL36A, FREM2, HS3ST1, GALNT6, GLTP, TNFAIP2, CDON, OTUB2, TCEAL3, CRABP2, SPIRE1, ATP6V1A, KIF20A, ABCA8, HAT1, KRT6B, RPL22L1, BZW1, DPP6, CDC20, B3GALT5, CYP7B1, ERH, MT4, SEMA6C, EPN3, NUPR1, STK17B, NAV3, NUS1, TRPV3, DCBLD1, UCHL3, MALL, ALDH5A1, FPR1, GATA3, ALOX12B, ENTPD7, BIRC5, F3, SLC16A6, ZBP1, PSORS1C2, SNCG, ABCC3, VAV1, GGCT, GABRA4, PLA2G4D, TMPRSS11A, PELI2, SLC39A6, C14orf132, HLF, LRRN4CL, TNXB, POLR3G, EGFL6, P4HTM, FAM162A, TMEM165, USP6NL, CD300E, COXFA4, ACP7, CPEB4, EDN3, NFIC, GCH1, GK, CABLES1, ZFP92, PYCR1, NABP1, NYNRIN, AURKA, SLC26A4, KIF20B, ABCE1, GJA1, CRCT1, TIMP3, ISG15, CAMK2A, ASPM, TRMT6, SLC28A3, TFEC, KLK6, KIF23, ZDHHC13, PDZK1IP1, AIM2, DDX21, JPH2, PLLP, UGCG, HRNR, CXCR2, AMMECR1, FABP5, CXCL13, EIF4E, TRIM35, SPTLC2, COL15A1, GPRC5C, SYNE1, CSTA, EEF1E1, FBXO17, RNF149, ZNF704, PSMD12, WEE1, DEFB1, TREM1, SFXN3, CCL3, ARLN, SKIL, MUCL1, ABCD2, PHKG1, SLC4A7, GPR87, OTUD7A, NDC80, TPPP3, IL19, LCN2, SYT8, CAPN3, TICRR, PER3, CENPN, SLC1A5, ASCC3, PSMD14, MAP3K9, CALML3, GGH, CD3G, NSDHL, NRG1, HS3ST3B1, CSPG4, ABCG4, LIPN, SEC23B, CMPK2, AHCY, ATP12A, MAPK6, RAB31, KRT17, CTSF, PLSCR1, ITSN2, KRT6A, ANKRD2, IL17F, TMEM40, FYB1, CCNE1, CPA4, CMPK1, MPZL3, IRAK3, PER2, PTPN21, CGNL1, DBP, COL4A5, CSTB, S100A16, ATP6V0A4, WDFY4, PRKN, NGEF, ADAMTS4, AASS, SPEG, USP14, PLA2G7, MTMR11, MDGA1, SDR9C7, CSF2, SACK1A, MANF, AWAT2, CENPE, TG, SLC15A1, HLA-DQA1, PRKCH, PITX1, HSPA2, UST, ALOX15B, CDKN3, VCAM1, ADAM23, S100A7A, HSPA12A, MYH11, RNF223, TNNI2, DBF4, CTSL, PRUNE2, FAM43A, CYBRD1, CCDC71L, NCCRP1, HLA-DRB1, RAB38, MYCL, VEGFA, STIL, CA3, MMP1, EHF, LRP8, HDAC5, HPGD, ADAM33, CYB5R3, FGFBP1, CYSRT1, EIF2S1, PPARD, ERCC6L, NFIX, NCAPG, PTGIS, CALR, RDH12, SOX7, CAPZA1, CDH3, PLA2G4E, FOS, EFEMP1, CLEC4E, ELF3, IL17A, PGAM1, FAM117A, CDH26, LTBP4, STARD4, HSD11B1, MS4A7, PGLYRP4, SLCO2B1, KRT25, RTN4RL1, CKS2, MFSD2A, G0S2, WFDC12, NDC1, HMOX1, PLBD1, TGM3, GPR183, HLA-DMB, ILDR1, SUCO, ACOT7, AKR1B15, PHLDA1, CTSC, MELK, TGFBI, EPHX3, CD28, FOSL1, HMGCR, LBP, CIART, SYNGR1, SOCS3, GBA1, FAM3D, TREX2, AGFG2, THRA, RNASE6, CD24, CD74, GZMA, TNC, CEMIP, GSDMA, HBEGF, MAOB, OSM, LSP1, RAB3B, OSMR, ATP6V1B2, USP38, SLFN12L, SERPINB4, IL4R, SLC5A1, CD96, IFIT3, ITM2A, KLK13, HSPA5, DNM1, ZDHHC8, CCND1, FMO5, TWF1, CKB, GRIP1, CLEC3B, DEPDC1B, CYP4B1, NR1D1, LGI3, EPHA2, PHLDB1, NAA15, SRMS, CCNB1, KPNA2, ORAI1, HAS3, CNTNAP2, ZFAND5, RAB5A, CCR5, PRDM1, ATP13A4, GSTM2, CYP2W1, MS4A6A, CCNA2, RAN, DDIAS, ITPR3, DEPDC1, EPGN, PTGER3, SMPD3, MMP19, HEPHL1, ITPKB, PALM, PI15, STAT3, LCE3B, PPIL1, LSS, WNT2, FAM131A, TFG, ZC3H12A, CRLF1, ENO1, RASGRP3, C1QBP, UPP1, GGA2, CKAP4, UNC5B, DCUN1D3, SLC30A1, SLC16A1, IL22, CRIP1, LPIN2, SERPINB3, TMEM8B, ATG16L2, ATP11B, TM4SF1, C3AR1, LRRN3, PPA1, CBX7, CD274, RAB27B, CCL20, RGMB, PKD1, IKBIP, CXCL3, PPP4R1, SULT2B1, PIGA, IL18RAP, IL36G, IL23A, ZWILCH, CD83, PLCXD2, TGM1, IDE, SCARA5, ABCA12, CEP55, SLC26A9, KANK4, S100A8, PCP4L1, SLC7A11, LIPG, SAT1, KBTBD11, KY, SLC25A5, RGS20, SEMA3D, ESYT3, ABHD17C, WNK2, GJB2, MTURN, RAB11A, BTC, EPOP, KRT71, STEAP1, AMPD3, VNN1, CKMT1B, ELF5, IGFBP5, CACNB1, DKK3, YOD1, SLAMF7, CWH43, KRT31, DHRS9, SLC6A14, SGO2, MYO1B, SQLE, IRX1, LYN, ITK, BMP2K, CAMK2B, ANKRD22, ENDOU, GSTO1, HMGCS1, LYPD5, FXYD6, LUM, DDHD1, EREG, ARL5B, PDK4, BNIP3L, LRP2BP, MSR1, CLSPN, CSF3R, KRT15, DST, UNC93A, PHYHIP, ADAMTS14, SMOX, PIK3R5, SLPI, PRSS27, RSPO1, IL1RN, NIPAL4, PER1, PBK, RNF11, SGSM2, SPRR2D, CXCL2, FZD2, COL16A1, RORC, FCGR3A, CIITA, SCD, CLDN23, KCTD17, IFITM1, USP18, CCNF, TOP2A, PRSS23, KRT73, SULF2, PITPNM3, FHOD3, PPIF, UBE2N, GCOM1, MPZL2, SLC13A3, PDZRN4, PDLIM4, BUB1, ELOVL5, PRSS22, CNTN2, MAPK8IP1, CHADL, SYNPO2, CDK5R1, KRT16, ARHGAP11A, NOCT, ANGPTL4, CERS3, HPCAL1, TNNT3, PBXIP1, DSG3, CCNG1, KBTBD8, ARHGEF28, LGR5, ADGRF1, CD209, HPRT1, INSYN1, BTBD3, FGFRL1, SEL1L3, NFE2L3, ECT2, PRRG4, KCNA6, ESPN, GPC3, AUNIP, ADCY6, RRM2, TTC39A, GDPD3, VMP1, ELL2, IL20, MXD1, CXCL1, SSC5D, DUSP14, BOC, EDIL3, CDHR1, ARVCF, IDI1, PNO1, CLDN8, SCIN, CYP4F22, TNNT1, ELOVL1, TPPP, HS3ST6, LRRC20, ZNF395, MLPH, HSPB7, IL33, PRRX1, TEF, HIF1A, SAA1, SHC2, EID3, C1QTNF3, NOS1, IVL, HIGD1A, HLA-DOA, IL34, ACAT2, RBBP6, TMPRSS4, CRY2, CNFN, RUNX1, CDK1, GJB6, KIF11, AREG, RNF222, TMPRSS11D, SOD3

Column: jci-135-183219-s077.xlsx-A_Psoriasis_shared_DEGs-Unnamed_29
Genes (714): EDN3, ZNF395, GJA1, CCNF, GIGYF1, GABBR1, STAT3, TMEM132C, XAF1, CTSL, ISG15, PTGES3, TNXB, COL15A1, KLK6, EHF, PDCD1LG2, EVI2A, KY, PBK, CD3D, SLC4A8, PTX3, C1QBP, EMX2, SAT1, C3, IKZF1, CA3, ADCY6, PSMD14, HPRT1, TSLIG3A, CCN5, HLA-DMB, HAS3, BMP2K, SLC39A8, CD96, NIPAL4, CMPK1, KIAA1549L, CCL20, PSORS1C2, RAB27B, RNF223, S100A7A, POLR3G, NSDHL, HCK, CSTA, BTC, ITPKB, ABCE1, NRG1, GJB6, CDHR1, CPXM1, MMP12, PPP4R1, P2RY10, CFAP70, RRM2, PRELID3B, CD28, CIART, LEPROTL1, CKMT1B, FAM43A, ELL2, CYP7B1, IRF7, BUB1, GSDMA, CD83, SORBS1, AHCY, CGNL1, PALM, CACNA2D2, GCH1, KANK4, CCNB1, FZD2, LCN2, CLEC4E, FCHSD1, SOX7, GOLT1B, FGFBP1, CNTFR, UBE2N, AMPD3, SLC7A11, LGR6, CRLF1, KRT25, EZH1, GPR34, COL6A6, ATP6V0A4, PAX9, KDR, OSM, CEMIP, IGF1, GBP5, TREM1, SNCG, DTX3L, ATP6V1A, RAB11A, ANXA3, PRELID1, TREX2, CCR4, KRT15, MAPK6, SLC5A1, BIRC5, PPFIA3, G6PD, TNC, SLC16A5, CENPN, CCNG1, SRMS, IFI27, RAB27A, ATP6V1B2, DLGAP5, HLA-DRB1, CHST1, SLAMF8, PTPN7, BST2, CMYA5, SLC41A1, SARM1, KPNA2, SLC16A6, MAP3K9, CKAP4, KBTBD8, CLEC3B, CDC20, LCE3D, CXCL13, TMEM40, SELENBP1, CD3E, PLA2G7, SEC23B, ABHD17C, GREM2, NUS1, GGA2, SPIRE1, ATP11B, EPHX3, SDR9C7, C1R, CYBRD1, HERC6, HMOX1, SFXN3, BZW1, FHOD3, IFIT3, HPGD, SLPI, CALML3, CLDN23, SUCNR1, TNFAIP2, NCOA7, MX1, GBA1, CENPE, EEF1E1, SLC22A5, MAP4K4, KIF20A, RAB38, NUPR1, MPEG1, TMPRSS11D, PIK3R5, GPC3, LSS, USP18, RNF222, CTPS1, EIF4EBP1, ERO1A, OAS1, CXCL1, POU3F1, LRRC59, MELK, MALL, KYNU, ITM2A, SLC26A9, TSHZ2, NDC80, IL23A, AQP7, CDH3, CYP2W1, TFG, HAT1, IFITM1, ELFN2, FOS, ARHGEF26, SLC39A6, HLA-DQA1, KNL1, IDE, GPC2, SPON2, HRNR, MAMDC2, RNASE6, CD209, CKS2, KLF9, ARRDC3, WFDC12, TGM3, RNF11, ANO1, NAV3, CD74, GBP1, POU6F1, PDZRN4, PLA2G4D, FCGR3A, CLDN8, PDZD7, TRIM15, DBP, WDFY4, TUBB6, EPOP, HSPB7, DEPDC1B, TPPP, SACK1A, CSF3R, ACOT7, APOL2, IL7R, KRT17, SYNGR1, RASGRP3, LSP1, ABCD2, LPIN2, TMPO, CD300E, PAMR1, CDKN3, GGH, UPP1, S100A9, NABP1, STIL, DUSP14, COXFA4, AWAT2, CWH43, CD6, IRF8, GATA3, CXCR6, GPR17, CAMK4, AURKA, GBP4, WIPF1, IFIT1, GZMB, LIPN, COL4A5, ALOX12B, COTL1, CMAS, ADAMTS4, PPA1, ARHGAP15, PLXNA3, NTN1, DDX21, SQLE, PRSS23, AMMECR1, APOL6, DHRS9, CSTB, CMPK2, ARHGEF10, NFIX, UCHL3, CPA4, LMO2, ICOS, SAMD9L, FABP5, IVL, SCARA5, SLC1A5, EFEMP1, TOP1, NPTX1, DCUN1D3, ATP13A4, PBXIP1, GALNT6, PI15, GPR68, PPIF, RAB31, PIK3C2G, NFE2L3, CCNE1, CHRM1, C14orf132, IL19, CXCR2, ASAP3, DBF4, SMOX, SPTLC2, KCNA3, RGMB, ARHGEF28, CNFN, HELLS, UBE2F, CIITA, LRP2BP, RALB, ANKRD22, EPHA2, ACAP3, FURIN, AUNIP, CDK1, NDC1, ACER3, GGCT, PTPN21, SPRR2D, KCNJ2, GCNT4, CD226, TMEM8B, TMPRSS11E, RALGDS, JAKMIP3, TXNIP, PGAM1, COL16A1, SERPINB4, TOP2A, RAB5A, CXCL2, CTSF, ZDHHC21, PITPNM3, ESYT3, CEP55, WFDC3, HBEGF, PON3, PRR9, PRELP, MMP19, PELI2, SELL, ELOVL5, ARVCF, KLK8, MX2, STARD4, KRT6A, NYNRIN, IL17A, IL15, CRCT1, SERPINB9, ATP12A, ITK, FAM162A, ELF3, CLSPN, TCAF2, FSCN1, SLC13A3, SULF2, ANO9, JCHAIN, SFXN1, PRSS22, IL36RN, GK, ABCC3, SAA1, UGCG, RSAD2, CD2, MXD1, PTGER3, HLF, RGS18, GPR87, SLC23A2, CXCL3, KBTBD11, TEF, ADGRF1, CD24, EREG, PER2, GSTO1, CXCL10, PRDM1, KIF23, GCOM1, JADE1, LGI3, IL17F, HLA-DOA, CA13, RUBCNL, RTN4RL1, LRP8, SLC30A1, NPM3, TIMP3, GPX3, FOXRED2, TUBB2A, PDE3B, OTUB2, DEFB1, WNK2, RAN, PARP9, C1S, ZBP1, LIPG, TTC39A, RNASE1, SLC15A1, AKR1B15, TXNDC17, MCF2L, ACSF2, MPZL2, LRRN3, TICRR, DSG3, SLC25A5, ALAS1, ARHGAP11A, CYP4F12, NCCRP1, HSPA12A, IL1RN, PLAA, PPARD, KRT16, OLFM1, TMPRSS11A, SCD, LGALS3BP, MT4, GPR183, CD247, OASL, ABCA8, CABLES1, PRLR, SNRPG, PDSS1, STEAP1, LMNB1, IFIH1, SLFN5, TGM1, FGL2, SEC61G, DDX60, RND1, CERS3, EIF4E, ST3GAL1, OTUD7A, CD86, IL36A, SHF, MTURN, SHISA9, CRABP2, RHOH, SLC16A1, PKD1, OSMR, PYROXD2, RNF149, IGFBP5, SYNE1, PHLDA1, SEC61B, FGFRL1, LRRN4CL, CCDC71L, CAPZA1, TGFA, FAM3D, GRIP1, CCNA2, FAM117A, IL36G, MFSD2A, CD177, THBS3, TMEM165, FREM2, BMP3, UBE2L6, ERH, OAS3, ENTPD7, RBBP6, EPSTI1, PLBD1, SLC28A3, RPL22L1, NLRX1, KIF11, RAB3B, TWF1, NAA15, MAPK8IP1, SMPD3, SPTSSB, S100A8, RGS20, SERPINB3, FMO5, ZNF704, CHP2, HIGD1A, PHLDB1, ENO1, TMC5, PCP4L1, MYO15A, P4HTM, PPIL1, LRRC55, GJB2, CBX7, EIF2S1, WNT2, XPOT, PIGA, PLEKHG6, SGO2, PTAFR, SKIL, SSC5D, ABCA12, MCM6, SKAP1, ZBTB4, USP38, CXCL9, ADAMTS14, KLK13, GPRIN3, MAD2L1, IDI1, ABCG4, FXYD6, DDIAS, METAP1, FPR1, OAS2, ENDOU, NOCT, ARG1, ADAM23, NCAPG, LCE3B, GPRC5C, AREG, SPRR1B, DCBLD1, LDHB, PRKCH, FA2H, CILP, FGR, ZNF831, DNM1, ITGA11, EPN3, KIF20B, TRMT9B, MTMR11, LTBP4, MYO1B, SLAMF7, ARLN, IL1R2, PLA2G4E, CCT6A, ECHDC1, TBC1D17, PLAT, ITGAX, C1QTNF3, DST, BAK1, LTB, SCIN, MPZL3, MUCL1, HSPA2, TMPRSS4, SRM, ECT2, UNC5B, SLC6A2, ZWILCH, SMAGP, CCL3, PER3, PRRX1, EID3, ALDH5A1, FGFR3, RORC, CCL4, ADAM33, PITX1, ANKRD2, EGFL6, GZMA, PRSS27, PLOD2, ALOX15B, KRT6B, PTGIS, PLCXD1, HS3ST3B1, IL22, ACP7, KRT77, PCDH18, ZFP92, NR1D1, CRY2, CYTIP, SULT2B1, NPY1R, CDON, SLCO2B1, PLAUR, ZDHHC13, LBP, PANX1, HS3ST6, CD3G, SLC16A3, IL31RA, PARP14, SKA3, GLTP, SEMA3D, CYSRT1, THRA, S100A16, VEGFA, MTHFD2, YOD1, BACH2, SYT8, SNRPF, DEPDC1, DOK2, HIF1A, CUL9, IL34, ERCC6L, LYPD5, GBP6, GABRA4, PNO1, LEPR, DPYD, EPGN, ZC3H12A, VMP1, CDK5R1, CTLA4, IFI44, HSPE1
